Gene lists read by software from the paper's tables and supplementary files (Rummagene). Names were converted to human gene symbols, whatever the organism studied; row order is not kept.

Genes (10): CDK2 DLG3 DNAJC2 INPPL1 IRS4 MAPK1 PDAP1 PTPN11 PTPN18 ZNF598
Column: v1.xml-Table_1-Unnamed_0

Paper: PMC2782441
